Gene lists read by software from the paper's tables and supplementary files (Rummagene). Names were converted to human gene symbols, whatever the organism studied; row order is not kept.

Genes (668): ABCB10 ABCC2 ABCC6 ABHD13 ACOT1 ACOT2 ACTR1A ACVR2B ADAMTS9 ADCYAP1 ADD3 ADNP AFF4 AFTPH AGPAT4 AGPS AGTPBP1 AHCTF1 AJAP1 AK3 AK4 AKAP11 AKAP13 AKIRIN1 AMHR2 ANAPC4 ANK3 ANKFY1 ANKIB1 ANKRD17 ANKRD20A1 ANKRD22 ANKRD42 ANKRD44 AP1G1 AP3B1 AP3M1 AP4E1 APMAP ARHGAP21 ARHGAP5 ARHGEF6 ARID1B ARL2BP ARL4A ASCC1 ASH1L ASPNAT ASXL1 ATAD2 ATF7IP ATG3 ATM ATP2A2 ATP2B1 ATP2B4 ATP6V1D AURKA BBX BCL6 BCOR BMP2 BMPR1B BMS1 BOD1L1 BPGM BPNT2 BTRC C1orf216 C21orf91 C5orf24 C6 CACNB2 CALCRL CARF CASP3 CAV2 CCDC85A CCL3L3 CCNDBP1 CCNT1 CD164 CDC14A CDC73 CDCA5 CDH2 CDH4 CDK14 CDK19 CDK5R1 CDK6 CDKL2 CDS2 CDYL CEBPG CEP135 CEP350 CEP85L CERK CHIC1 CHN2 CHST2 CHTOP CLCF1 CLCN5 CLDN12 CNPY1 CNR1 CNTN3 COCH COL19A1 COL25A1 COMMD8 COX15 COXFA4 CPEB4 CR1 CRB2 CREB5 CRLF3 CRY2 CSMD1 CSNK1G3 CSRNP3 CTCF CTNNA2 CTNND1 CUL1 CUL5 CYCS CYLD CYP51A1 DAAM1 DARS1 DCAF5 DCAF8L1 DCAKD DCUN1D3 DCX DDX18 DDX6 DENND10 DENR DGKQ DIS3 DLG1 DLG2 DLGAP4 DLK1 DNAJA3 DNAJC21 DNPEP DOCK4 DOCK8 DPYSL2 DSC2 DSTYK DTWD1 DUSP22 DYNLL2 E2F1 EAF1 EBF2 EEF2K EGR3 EIF1AY EIF2AK3 ELAVL4 ELK4 ELL2 ELOVL4 ENOSF1 ENPP4 EP400 EPB41L5 EPG5 EPHA4 EPHA5 ESYT2 F9 FABP5 FAM110C FAM120A FAM177B FAM184A FANCL FASTKD5 FAT3 FBN1 FBXO42 FBXO45 FBXO47 FCRL1 FEZF1 FFAR4 FGF1 FGF9 FGR FHIP2A FHOD1 FLRT2 FMN2 FOS FOXN3 FOXO4 FPGT FREM2 FRS2 FSBP FSTL3 FSTL5 FYRD1 FZD8 GABRB2 GABRB3 GAP43 GCC2 GEMIN8 GID4 GIGYF2 GIMAP8 GLT1D1 GNB4 GOLGA7B GOSR2 GPATCH2L GPR107 GPR137C GPR34 GRB2 GRIK2 GRIP1 GRM4 GSK3B GSPT1 GSPT2 GTPBP10 HECTD1 HERC2 HHIP HIF1AN HILPDA HIPK1 HIPK3 HLF HNRNPA2B1 HOOK1 HOOK3 HSBP1 HSPE1-MOB4 HYCC2 IGBP1 IKZF2 IL11RA IL17RA IMPACT IMPG1 INO80C INO80D INSR IPO5 IQGAP1 IRS1 ITGAM ITGB8 IWS1 JAKMIP3 JARID2 KANSL1L KATNAL1 KCNA2 KCNH5 KCNJ12 KDELR2 KHDRBS1 KHDRBS2 KIAA0040 KIAA1958 KIF11 KIF13A KIF2A KIF5C KLF6 KLHL13 KLHL2 KLHL23 KPNB1 KRAS KRIT1 KRT36 L1CAM LAMTOR3 LARP4 LARP4B LASP1 LBH LBR LDLRAD3 LEMD3 LGALSL LHX8 LIN28B LMO2 LONRF1 LRAT LRIT2 LRP2BP LRP6 LRP8 LYRM7 LYZ MACC1 MAPRE1 MATN1 MATR3 MB21D2 MBL2 MCAM MCTS1 MDFIC MDM2 MED14 MED24 METTL9 MFSD2A MGAT4A MIMS1 MIPOL1 MKRN1 MLLT6 MMGT1 MMP11 MMS22L MOB4 MON2 MPP7 MSL1 MTF2 MTMR9 MTX3 MXRA7 MYO18B MYO5A N4BP2L2 NAA50 NAE1 NBR1 NDUFA8 NDUFAF4 NDUFS5 NEDD1 NETO2 NEUROD6 NFIB NFIL3 NHS NIPSNAP3B NLRC3 NOL4 NOL9 NOP16 NPTX1 NPY1R NR1D2 NR2C2 NR2F2 NR3C1 NR4A2 NRK NSG1 NSRP1 NTRK2 NYAP2 OFD1 OLFML2B OPRK1 OPTN ORAI1 ORC4 OSBPL6 OSTM1 OTUD3 OXNAD1 P2RY1 P2RY13 P2RY2 PABIR1 PABIR2 PAFAH1B1 PAGR1 PCDHB3 PCDHB6 PCSK5 PDE3A PDE5A PDHA1 PDS5A PDS5B PEG10 PEG3 PGM2L1 PGR PHAF1 PHF21A PHF6 PHKA1 PI15 PIAS2 PIK3R1 PITPNB PITPNM3 PKP4 PLAAT5 PLAG1 PLCXD1 PLCXD3 PLEKHB2 PLXDC2 PLXNA4 PLXNC1 PNPT1 POC1B POPDC1 PPM1A PPP1R13B PPP2R3A PRDM5 PRDM7 PRDM9 PRKCA PRKG1 PROM1 PRPF40A PRR23C PRRG1 PSD3 PSD4 PSIP1 PSMA8 PTBP2 PTCH2 PTDSS2 PTGER2 PTGFRN PTH2R PTPN21 PTPN9 PTPRC PTPRN RAB18 RAB6B RABGAP1 RAD17 RAD23B RAD51B RAD51C RAD54B RAD54L2 RAI1 RALGAPB RALGPS2 RANBP17 RAP2A RAPH1 RASGRF2 RASSF8 RBM15B RBM26 RBM39 RDX RFK RFX3 RGMB RGPD3 RGPD4 RGPD5 RGPD6 RGPD8 RGS4 RIC3 RLIM RLN1 RMND5A RNF139 RNF144B RNF146 RNF182 RNF19A RNF19B RNF2 RNF214 RNF216 RNF217 RNF38 RORA RRAS2 RTF1 RUNX1T1 RUNX2 SATB1 SATB2 SBK1 SBNO1 SCG2 SCN2A SCN4A SEC22C SEC31A SEMA4F SEPTIN9 SERBP1 SESN1 SETD7 SFTPA2 SGCD SGPL1 SH3GL2 SH3PXD2A SH3TC2 SHB SHROOM2 SIAH1 SLAIN2 SLC14A1 SLC25A20 SLC26A2 SLC43A2 SLC44A1 SLC45A4 SLC4A7 SLC6A12 SLC6A14 SLC6A19 SLC7A11 SLC7A14 SLC8A1 SLFN13 SLITRK4 SMAD9 SMG7 SMNDC1 SNIP1 SNX30 SOCS6 SORL1 SOX11 SP4 SPATA17 SPRED1 SPRING1 SPRY3 SPTLC2 SRCIN1 SREK1 SRF SRGAP3 SRPRB SSBP2 SSH1 STARD13 STON2 STRBP STX12 SUN2 SYNGAP1 SYTL4 TACC1 TAOK1 TAS2R20 TBCCD1 TBX5 TCEA1 TCEAL7 TENM2 TFAP2C TIFA TIMM10B TIMP3 TLCD5 TLN2 TLR4 TM9SF3 TMCC1 TMED5 TMEM108 TMEM132B TMEM167A TMEM196 TMEM245 TMEM53 TMIGD1 TMOD2 TMTC4 TNRC6B TNRC6C TOMM20 TP53BP1 TP53INP1 TP53INP2 TP63 TPRA1 TRABD2B TRAK1 TRAPPC11 TRIM36 TRIM44 TRIM71 TRPC1 TRPC5 TRPV3 TSC1 TSPAN14 TSPAN2 TTC32 UBE2D2 UBE2H UBE2K UBE2R2 UBE2W UBE4A UBFD1 UBN2 UBR3 UHRF2 UNC45A UNC5D UNC80 USP37 USP42 USP7 VAMP2 VAPA VEGFA VGLL4 WDR72 WNT1 WSCD2 XPO4 YPEL5 YTHDC1 ZBTB1 ZBTB14 ZBTB20 ZBTB24 ZBTB41 ZC3H7B ZC3HC1 ZCCHC2 ZCCHC24 ZDHHC21 ZEB2 ZER1 ZFHX4 ZFX ZNF106 ZNF117 ZNF211 ZNF236 ZNF264 ZNF281 ZNF367 ZNF493 ZNF529 ZNF746 ZNF789 ZNRF3 ZSWIM5 ZYG11B
Column: 13195_2023_1366_MOESM2_ESM.xlsx-M1-Results_of_target_genes_for_the_hub_miRNA_miR-603_in_the_M1_module
Caption: hub miRNAs identified in the M1, M2, and M3 modules were listed in the **Supplementary Additional file**  Additional file 2

Genes (1083): A1CF ABCC9 ABCD2 ABHD6 ABL1 ABL2 ACAP2 ACTC1 ACTN1 ACTR1A ACTR3C ACVR1 ADAM10 ADAM12 ADAM19 ADAM22 ADAM9 ADAMTS3 ADAMTS9 ADO ADRA1D ADRA2A ADRB1 AFAP1L2 AFF3 AFF4 AGO1 AGO2 AGO3 AGO4 AIDA AKAP10 ALPK3 AMER1 AMOTL1 AMOTL2 ANKHD1 ANKRA2 ANKRD17 ANO4 AP2A1 AP3S1 AP4E1 APBA1 ARAP2 ARF4 ARHGAP26 ARHGEF3 ARHGEF6 ARID1A ARID3A ARID4A ARID4B ARID5B ARK2C ARL10 ARL4A ASB3 ASCC1 ASCC3 ASXL3 ATAD2B ATAD5 ATF1 ATG5 ATL2 ATOSA ATP2A2 ATP2B1 ATP2B2 ATP8A1 ATP8B2 ATRN ATRNL1 ATXN1 AVEN AVL9 AZIN1 B3GNT5 B4GALT5 B4GALT6 BACH1 BAHD1 BAZ1A BAZ2B BCL11B BCL2L11 BCL6 BCL9 BCOR BDNF BDP1 BEAN1 BECN1 BLTP3A BNC1 BNC2 BNIP3L BRAP BRD1 BRD10 BRWD1 BRWD3 BTBD10 C21orf91 C8orf44-SGK3 C9orf72 CA10 CACHD1 CACNA1C CACNA1D CADM2 CADPS CALB2 CALCR CALD1 CALU CAMK2D CAMK2N1 CAMK2N2 CAMK4 CAMKK2 CAND1 CAPN5 CAPZA1 CARF CARS1 CAT CBFB CBLB CBX2 CCDC117 CCDC120 CCDC148 CCDC43 CCDC6 CCDC71L CCDC97 CCNE2 CCNJL CCNK CCNT2 CCNY CCSER1 CD2AP CDC37L1 CDC7 CDCA7 CDH20 CDK12 CEACAM1 CECR2 CELF3 CELF5 CELSR3 CEP170 CEP170B CEP350 CEP41 CEP76 CEP85L CERS6 CERT1 CFDP1 CFL2 CHD1 CHD7 CHD9 CHIC1 CHKA CHL1 CHMP2B CHST1 CHST2 CILK1 CLCF1 CLOCK CLRN1 CMTM4 CNKSR2 CNOT6 COL13A1 COL25A1 COL9A3 CPEB2 CPEB3 CPEB4 CPNE8 CPSF6 CRACDL CRKL CSAD CSGALNACT1 CSNK1A1 CSNK1G1 CTH CTHRC1 CTTNBP2NL CUL2 CYB561 CYP24A1 CYRIA CYSLTR1 CYYR1 DACH2 DACT1 DBF4 DCTN4 DCUN1D1 DCUN1D3 DCX DDAH1 DDIT4 DENND11 DESI2 DGKD DGKH DGKZ DIO2 DIP2C DLD DLG5 DLGAP1 DLGAP4 DLL4 DMD DNAJC13 DNAJC25-GNG10 DNMT3A DOC2A DOCK7 DOLPP1 DORIP1 DPY19L1 DPY19L3 DPYSL2 DSTYK E2F3 E2F7 EAF1 EBF2 EDC3 EDEM3 EDNRA EEA1 EED EFNA3 EFR3A EIF5A2 ELAVL2 ELAVL4 ELFN2 ELL ELL2 ELMOD2 ELOVL5 EML1 EML4 ENOX2 EPB41 EPB41L4B EPC1 EPC2 EPDR1 EPG5 EPHB2 ERC2 ERG ERLIN1 ERMAP ERRFI1 ESCO1 ESPN EVI5 EXTL2 EYA2 FAM110B FAM124A FAM131B FAM133A FAM13A FAM13C FAM199X FAM217B FAM43A FAM81A FAM91A1 FAP FBXL14 FBXL17 FBXL20 FBXO28 FBXO32 FBXO34 FBXO45 FGD6 FHIP2A FIGN FKBP3 FLVCR1 FNDC3A FNDC3B FNIP2 FOXA1 FOXD1 FOXG1 FOXP4 FRK FRMD4A FRMD6 FRMPD1 FRZB FUCA1 FXR1 FYCO1 FZD3 G3BP2 GABRA5 GABRB1 GALNT1 GALNT2 GALNT3 GALNT7 GALR1 GARRE1 GAS2 GATA5 GATA6 GATM GCLC GCNT2 GFPT2 GID4 GIGYF1 GIGYF2 GJA1 GLCCI1 GLCE GLDC GLI2 GLUD1 GLUD2 GMEB2 GMNC GNA13 GNAI2 GNAO1 GNAQ GNG10 GNPDA1 GOLGA1 GOLGA4 GOLGA6C GOLGA6L10 GOLGA6L4 GOLGA8B GOT2 GPCPD1 GPR180 GPR26 GPR75-ASB3 GPT2 GRB10 GRHL1 GRIA2 GRIN2A GRK5 GRM3 GRM5 GSKIP GTF2H1 GXYLT1 GZF1 HACE1 HCFC2 HCN1 HDAC5 HDAC9 HECW1 HELZ HEPHL1 HERC2 HERC3 HIC2 HIPK2 HIVEP1 HMGB3 HNRNPA2B1 HNRNPA3 HNRNPC HNRNPUL2 HOOK3 HOXA1 HOXA11 HOXB8 HTRA3 HYCC1 HYCC2 IDE IDH1 IER2 IFFO2 IFNAR2 IFNLR1 IGF2R IKZF2 IL1RAPL2 ILDR2 INO80D INPP4A INTS2 IP6K3 IRF2BP2 IRF4 IRS1 IRS2 IRX4 ITGA4 ITGA6 ITGA8 ITGB3 ITPK1 ITSN1 JAG2 JAKMIP2 JAKMIP3 JAM2 JARID2 JDP2 JOSD1 JPH4 JUNB KATNBL1 KCNA4 KCNJ12 KCTD16 KCTD20 KCTD3 KCTD5 KCTD7 KCTD8 KDM3A KHNYN KIAA0408 KIAA1549 KIF16B KIF21B KLF10 KLF11 KLF12 KLF14 KLF8 KLF9 KLHL20 KLHL28 KMT2A KMT2C KPNA3 KPNA6 KRAS KSR1 KXD1 LARP4 LATS2 LCLAT1 LCOR LEPR LGI1 LHFPL2 LHX1 LHX8 LHX9 LIFR LIMCH1 LIN28A LIN28B LIN7C LMBR1 LMBR1L LMLN LONRF1 LOX LPGAT1 LPP LRCH2 LRFN2 LRP6 LRRC17 LRRC40 LRRC8C LRRC8D LSM14B LYN LYST MAB21L1 MAFG MAGI2 MAGI3 MAML1 MAN1A2 MAN1B1 MAP3K1 MAP3K12 MAP3K19 MAP3K2 MAP3K5 MAP3K7 MAP4K4 MAPK8 MARCHF4 MARCHF6 MARCHF8 MARK1 MAST3 MAT2A MAU2 MBNL1 MBNL2 MBNL3 MBOAT1 MBTPS2 MCF2L MDM4 ME1 MECP2 MED12L METAP2 MEX3B MEX3D MFHAS1 MFSD6 MIA3 MIB1 MICAL1 MID2 MIER2 MIER3 MIMS2 MINPP1 MKRN3 MLXIP MMD MSANTD3-TMEFF1 MSANTD4 MSI2 MTA1 MTCL3 MTDH MTF2 MTTP MXRA5 MYBL2 MYO5A MYSM1 MZT1 N4BP2 NAA25 NAALADL2 NACC2 NADK NAGPA NALF1 NAPG NAV1 NAV3 NCALD NCAM1 NCOA3 NDEL1 NECAP1 NEDD4 NEDD4L NEFM NEGR1 NEURL1B NEUROD1 NEUROD6 NF1 NFAT5 NFATC2 NFATC3 NFIA NFIB NHLH2 NHS NHSL3 NID1 NKX2-2 NLGN1 NOTCH1 NOVA1 NR3C1 NR4A2 NR5A2 NR6A1 NRBF2 NRBP1 NRG3 NRIP1 NRK NRXN3 NSD1 NSG1 NT5DC3 NT5E NTNG1 NUCKS1 NUFIP2 NUS1 OMG ORC2 OSBPL8 OSTM1 OTUD4 OTUD6B OVOL1 OXR1 P4HA1 P4HA2 PAAF1 PABPC1L2A PABPC1L2B PAFAH1B2 PAG1 PALM2AKAP2 PAPOLB PARP16 PAWR PAX3 PAX9 PAXBP1 PBRM1 PCDH10 PCDH17 PCDH20 PCGF3 PCGF5 PDCD10 PDE4D PDE5A PDE7A PDGFRB PDS5B PDSS1 PELI1 PER2 PEX5L PFN2 PGCKA1 PGGT1B PGM1 PGM2L1 PGM3 PGP PHACTR2 PHF13 PHF6 PHIP PHTF2 PI4K2B PICALM PIEZO2 PIGA PIK3CD PIK3R2 PIP4K2A PIP4K2B PIRT PITPNB PITPNM2 PITX1 PKNOX2 PLA2G12A PLAGL2 PLCG1 PLEKHM3 PLEKHO2 PLXNA1 PLXNA2 PLXNC1 POLR3E POLR3G PON2 POP1 POU4F2 PPARGC1A PPARGC1B PPFIA2 PPID PPIL3 PPIP5K2 PPM1E PPP1R12A PPP1R14C PPP1R18 PPP1R2 PPP1R9A PPP3CA PPP3CB PPP3R1 PPTC7 PRDM1 PRICKLE1 PRKAA2 PRLR PROM1 PROSER1 PRPF40A PRRT2 PRUNE2 PSD3 PSMD7 PTBP3 PTGFRN PTP4A1 PTPDC1 PTPN13 PTPN4 PTPRK QKI R3HDM1 RAB10 RAB11A RAB15 RAB22A RAB23 RAB27B RAB32 RAB38 RAB3D RAB4B RAB8A RABGAP1L RAD23B RAI14 RALGDS RALGPS1 RANBP10 RAP1B RAP2B RAP2C RAPGEF2 RAPGEF4 RAPH1 RARB RARG RASA1 RASA2 RASD1 RASGEF1A RASGEF1B RAVER2 RBFOX1 RBM12 RCBTB1 RCOR1 REEP1 REEP3 REV1 RFTN2 RFX2 RFX3 RFX6 RFX7 RGL1 RHEBL1 RHOB RIMBP2 RIMS1 RNF122 RNF157 RNF169 RNF220 RNF44 RNMT ROR1 RORA RPRD1A RPS6KA2 RPS6KA5 RRAD RSF1 RTCB RTKN2 RTN4R RUNDC3B RUNX1 RUNX2 S100PBP SACK1F SACS SALL4 SAMD4A SAMD8 SAP30 SAP30BP SATB1 SBF1 SBK1 SCAF4 SCN1A SCN2A SCN3A SCN8A SCN9A SCYL3 SDAD1 SDK2 SEC22C SEC23A SEC23IP SEC24A SEC61A2 SEL1L3 SEMA3A SEMA6B SEMA6D SEPTIN3 SEPTIN7 SEPTIN8 SERPINE1 SETD3 SETD5 SETD7 SFXN1 SGCB SGK3 SH2B3 SH3KBP1 SH3PXD2A SH3RF1 SHOC2 SIK3 SIRT1 SIX1 SIX4 SKIL SKP2 SLC12A6 SLC16A14 SLC22A23 SLC22A5 SLC25A34 SLC25A36 SLC29A3 SLC30A2 SLC30A4 SLC35A3 SLC35A5 SLC35B4 SLC35D3 SLC35F1 SLC35F3 SLC35F4 SLC36A1 SLC38A1 SLC38A2 SLC38A7 SLC41A2 SLC4A7 SLC5A3 SLC6A15 SLC6A3 SLC6A6 SLC6A9 SLC7A10 SLC7A11 SLC7A6 SLC9A8 SMAD1 SMAP1 SMARCD2 SMIM14 SNAI1 SNAPIN SNTB2 SNX10 SNX16 SNX18 SNX27 SNX29 SNX30 SNX33 SNX8 SOCS1 SOCS3 SOCS6 SON SORCS3 SOS1 SOX12 SOX13 SOX4 SOX9 SP4 SPAST SPCS3 SPEN SRGAP3 SRSF10 SRSF7 SSBP2 SSH1 SSR3 SSX2IP ST8SIA1 ST8SIA4 STAC STAG2 STC1 STIM2 STK17B STK35 STK38L STK39 STOX2 STRIP1 STT3B STX16 STX17 STX2 STXBP5 SUCLG2 SUV39H2 SYNGR3 SYPL1 TAB3 TAF4B TAOK1 TASP1 TBC1D10B TBC1D15 TBC1D2B TBL1X TBL1XR1 TBPL1 TDG TENM1 TENM3 TET1 TEX2 TFDP1 THBS2 TIA1 TIMP2 TLCD4 TLL2 TMCC1 TMED2 TMEFF1 TMEM121 TMEM170B TMEM181 TMEM229A TMEM86A TMEM87A TMOD2 TNIK TNIP1 TNKS TNPO3 TNRC6A TNRC6B TNRC6C TNXB TOX TP53INP1 TPM4 TRAF3 TRAPPC14 TRDN TRIM13 TRIM23 TRIM9 TRIO TRIP12 TRMT5 TRO TRPM7 TRPS1 TSPAN2 TSPAN33 TTBK1 TTLL7 TTPA TUBGCP3 TULP4 TUSC3 TVP23B TWF1 TXNDC5 UBAC1 UBE2D3 UBE2F UBE2I UBE2J1 UBE2R2 UBE2V2 UBE3C UBN1 UBN2 UCP3 UGT8 UNC5C UNC5D UNKL USP15 USP2 USP22 USP37 USP44 USP45 USP47 USP48 VAT1 VAT1L VAV3 VCF1 VIM VIP VKORC1L1 VOPP1 VPS13C VPS26B VSTM4 WDFY3 WDR1 WDR26 WDR44 WDR7 WDR82 WIPF1 WIPF3 WNK3 WWP1 XPO1 XPR1 YAF2 YES1 YOD1 YPEL2 YPEL5 YTHDC1 YTHDF3 ZBTB11 ZBTB18 ZBTB34 ZBTB39 ZBTB41 ZBTB6 ZBTB7A ZCCHC14 ZCCHC2 ZCCHC24 ZDHHC17 ZDHHC20 ZDHHC21 ZEB2 ZFAND5 ZFC3H1 ZFP36L2 ZFYVE26 ZMYND8 ZNF148 ZNF197 ZNF200 ZNF264 ZNF280B ZNF382 ZNF507 ZNF521 ZNF608 ZNF644 ZNF652 ZNF704 ZNF711 ZNF746 ZNF827 ZNRF1 ZPBP2 ZRANB3 ZSCAN29 ZSWIM5
Column: 13195_2023_1366_MOESM2_ESM.xlsx-M2-Results_of_target_genes_for_the_hub_miRNA_miR-30c_in_the_M2_module
Caption: hub miRNAs identified in the M1, M2, and M3 modules were listed in the **Supplementary Additional file**  Additional file 2

Genes (406): ABHD3 ACTN1 ACTN4 ADAM10 ADHFE1 AGO3 AHDC1 AKAP10 AKAP19 AMD1 AMMECR1 AMMECR1L AMOTL2 ANKS1B APC ARHGEF10L ARL5A ATG14 ATG7 ATP2B4 ATP8B2 ATRN AUTS2 B3GALT1 BACH2 BCL11B BEAN1 BKGD BMP2 BMPR2 BPTF BTBD9 CAB39 CACNA1B CACNA1C CACNA2D1 CACNB4 CACNG2 CADM1 CALM1 CAMK2D CAMK2N1 CAMK4 CBLB CBX4 CBX6 CBX7 CCDC88A CDC42EP3 CDH2 CDK6 CDKN1C CDYL2 CELF1 CELF2 CELF4 CENPP CHD7 CHIC2 CIB2 CKAP4 CLOCK CMIP CNBP COL1A1 COX15 CPEB3 CSMD2 CTBP2 CTDSPL2 CTNNA2 CXXC4 CYP20A1 DAB2IP DCX DGKH DLC1 DLK1 DMD DMRTA2 DNAJB5 DNAJC13 DNMT3A DOCK3 DORIP1 DSE DUSP10 EBF1 EI24 EIF4G3 ELAVL3 ELAVL4 ELK4 EP300 EPHA8 ERC1 ETS1 ETV1 ETV5 ETV6 FAM114A2 FAM135B FBXW7 FCHO2 FHIP2A FIGN FKBP5 FMR1 FNDC5 FOXP2 FOXP4 FRMD3 FRYL FSTL4 FUT8 G3BP1 GABBR2 GABRB1 GALNT1 GDE1 GDNF GFRA2 GHR GLCCI1 GLUL GLYR1 GNAQ GPC6 GPR135 GPR37 GRHL3 GRM5 GRM7 GSK3B GTF2A1 HIC2 HIPK1 HMGB1 HNRNPR HOMER1 HOOK3 HOXC10 IFFO2 IGIP IGSF3 IKZF3 IL6ST INHBC IPO7 JDP2 JPH4 KANK4 KAT6B KCNJ6 KCNK1 KCTD1 KCTD20 KDM2A KDM2B KDM5A KIAA1958 KIF26A KLF13 KLF7 KLHL28 KLHL32 KMT2C KPNA6 LARP1 LHX2 LIMS1 LIN54 LPGAT1 LPP LRIG3 LRP12 LRRC4C LSM12 MAN1A1 MAP3K7 MAP6D1 MAPK1 MAPRE1 MATR3 MBNL1 MDGA2 MED12L MED13L MED26 MEF2A MEX3A MFAP3L MTF1 MYCBP2 MYRIP MYT1L NAA15 NAA35 NALF1 NCOA1 NDRG3 NEUROD2 NFIA NFIB NFIC NIBAN1 NIPBL NOL4 NPEPPS NR2C2 NR4A2 NRG2 NRN1 NRXN1 NRXN2 NRXN3 NUFIP2 NUP50 NUS1 NXT2 OTUD7B OTX1 OXR1 P4HA2 PAK3 PAPOLG PAX5 PAX6 PBX1 PBX3 PCBP2 PCDH17 PCDH8 PCYOX1 PDP2 PDS5A PF4 PGR PHAX PHF12 PHF21A PHIP PHKG2 PIAS4 PIEZO2 PKHD1 PKNOX1 PLCG1 PLCXD3 PLEKHA8 PLEKHH3 PLEKHO1 PMEPA1 POLR3E PPP1R12A PRRG2 PSD3 PTER PTP4A1 PTPN4 PTPRF PURA RAB10 RAB3B RBFOX1 RBFOX2 RBFOX3 RBMS1 RBMS2 RBMS3 RCOR1 RGS19 RHOBTB2 RIMS2 RLIG1 RNF38 ROCK1 RORA RPIA RPS6KA5 RPS6KB1 RRAGC RRAGD RSBN1 RUNX1 RUNX1T1 RYR2 SALL4 SATB1 SBK1 SCML4 SCN8A SEC14L1 SEPHS1 SESN3 SESTD1 SETBP1 SETD9 SFMBT1 SGMS1 SH3KBP1 SHISA9 SIAH1 SIM2 SKP1 SLC17A6 SLC25A25 SLC7A1 SLIT3 SMARCC1 SOCS2 SOX11 SOX4 SOX6 SP3 SP4 SP8 SPPL2A SSTR2 STEAP2 STIM2 STON2 STOX2 SUMO2 SUN2 SYNC SYNCRIP TACC1 TAOK3 TASL TCF4 TERF2 TET2 TGIF2 THRB THSD4 TIAL1 TIMM8B TIPARP TMEM65 TMEM67 TMEM97 TMTC4 TNPO1 TNRC6A TNRC6B TNRC6C TOB2 TOE1 TOMM40 TOX TRAF3IP2 TRIO TSHZ1 TSPYL4 TTC28 TULP4 TXNDC15 U2SURP UBASH3B UBE2R2 UNC13A UNC5D UNC80 UNK USP13 USP9X VAMP1 VCP VGLL3 VPS36 WDFY3 WNT5A WWC1 XKR4 XKR6 XPO7 YBX1 YIPF5 YWHAB ZBTB10 ZBTB20 ZBTB33 ZBTB34 ZBTB46 ZBTB7A ZDHHC20 ZDHHC23 ZFHX2 ZFHX3 ZFP1 ZFP36L1 ZFP36L2 ZFP91 ZFX ZMAT2 ZMAT3 ZNF106 ZNF281 ZNF462 ZNF516 ZNF609 ZNF618 ZNF704 ZNRF1 ZSWIM6
Column: 13195_2023_1366_MOESM2_ESM.xlsx-M3-Results_of_target_genes_for_the_five_hub_miRNAs_in_the_M3_module
Caption: hub miRNAs identified in the M1, M2, and M3 modules were listed in the **Supplementary Additional file**  Additional file 2

Genes (197): ACAP2 ANKRD12 ANO5 AP3B1 ARHGAP1 ARID2 ARK2N ARMC1 ARSD ATAD1 ATP6V0A1 AZI2 AZIN1 B4GALT3 BCL7A BPNT2 BPTF BRWD1 C21orf91 CASK CBX5 CCAR1 CCDC138 CCDC93 CDC27 CDK17 CENPH CEP135 CHD9 CHL1 CHMP5 CISD1 CLCN3 CLCN4 CLINT1 CLIP1 CLTC CNOT6 COX6B1 CREB1 CREBRF CSNK1A1L CYCS DCTN4 DDHD1 DDX3X DENND4C DNAJC5 DPH3 E2F3 ENY2 EPHA7 EPN2 EXTL2 FBXO48 FBXW7 FERMT2 FIGN FNDC3B FOXN3 FSAF1 G6PC1 GALNT1 GAN GATA3 GCLC GDF6 GPATCH11 GPATCH2 GPC5 GRB2 GXYLT1 HBS1L HECW2 HINT3 HIVEP1 HNRNPR HNRNPU HOXA1 HP1BP3 HSD3B7 IGFBP1 ILDR2 INTS2 KMT2A KPNA5 KRAS LAMC1 LILRA1 LMTK2 LPCAT2 LRRC58 LSM11 MACC1 MAPK6 MAPK8 MBD4 MIER1 MSL2 MXI1 MYCT1 MYH9 NAA30 NADK2 NAV1 NFYB NMT2 NR2F6 NSD1 NSMCE1 NT5C3A NUCKS1 OMA1 PAK2 PAK4 PAPOLG PCCB PIK3CB PPM1A PRKCB PURB QKI RAD21 RAP1A RBM12 RBM17 RECQL REPS1 RHOQ RPAP2 RSBN1 SAMD8 SASS6 SCAF1 SESN3 SESTD1 SGMS2 SIRT7 SKI SLC17A5 SLC25A46 SLC30A6 SLU7 SMAD9 SMG5 SMIM19 SNX1 SORBS2 SREK1IP1 ST6GALNAC3 ST8SIA4 STAG1 STARD3NL STK38 STOX2 STRBP STYX SUCNR1 TBC1D19 TDRD5 TENM1 TGFBR1 TGS1 TH TIA1 TLN1 TLR10 TMED5 TMEM216 TMEM33 TMX3 TNRC6B TNRC6C TOP1 TP53 TPO TRABD2B TREM1 TTC13 TTF2 UBE2D2 UHMK1 USH1C USP6 UTP15 WDR45B WDR48 WTIP WWC3 YWHAG YWHAZ ZC3H6 ZDHHC3 ZDHHC7 ZFHX4 ZNF567 ZNF704
Column: 13195_2023_1366_MOESM2_ESM.xlsx-M3-Unnamed_1
Caption: hub miRNAs identified in the M1, M2, and M3 modules were listed in the **Supplementary Additional file**  Additional file 2

Paper: PMC10775662 (part 1 of 2)
